Source: Rummagene, which extracts columns of genes from supplementary tables. Genes are given as human symbols even where the study used another organism, and not in the table's order.

Genes (36): AR, BAX, CASP3, CCNB1, CD4, CD46, CDKN1A, CHEK1, EIF6, ESR1, ESR2, F7, FASN, IFNA1, IL1B, IL6, IRF3, JUN, KDR, MX1, MYC, NCOA2, OPRM1, PCNA, PDE3A, PGR, PKIA, PON1, PRKCA, PRKCD, PRKCE, PRSS1, SCN5A, SLC6A4, TNF, TP53
Column: Data_Sheet_1.docx-0-Gene_Symbol
Caption: The GeneCards database (**Supplementary Table S1**)  Click here for additional data file

Genes (53): CCR5, CCR7, CR2, CRK, CRKL, CXADR, DBR1, DUSP3, EBI3, ERAS, ERBB2, ERBB4, EVI2A, EVI2B, EVI5, FES, FOXN2, FUT2, HAVCR1, HAVCR2, HIVEP1, HIVEP2, HIVEP3, HRAS, IFNAR1, IFNAR2, IFNG, IFNGR1, IFNL3, IL10RB, IL18BP, IRF9, IVNS1ABP, LYN, MAGT1, MRAS, MYB, MYBL1, MYBL2, PLXNC1, POLR3F, PPP1R12C, PSMD7, PVR, RELB, ROS1, RRAS2, RSF1, SLC20A1, STAT1, THRB, TLR3, USP7
Column: Data_Sheet_1.docx-1-Approved_Symbol
Caption: The GeneCards database (**Supplementary Table S1**)  Click here for additional data file

Genes (10): AR, CASP3, CCNB1, CDKN1A, ESR1, IL1B, JUN, MYC, TNF, TP53
Column: fmicb-14-1234817.nxml--ID
Caption: TNF (PDB ID: 1TNF). The values of affinity energy were obtained by docking analyses (**Table 2**)  The docking energy scores of the potential active compounds and hub targetsNameARCASP3CCNB1CDKN1AESR1IL1BJUNMYCTNFTP53

Paper: PMC10553791
